Source: Rummagene, which extracts columns of genes from supplementary tables. Genes are given as human symbols even where the study used another organism, and not in the table's order.

Genes (8): KLKB1 TBC1D13 UGP2 ELK3 NDRG1 TDP2 OGFOD3 ARL6IP6
Column: bbi-7-2013-193.nxml--Gene_symbol
Caption: Hochberg’s correction method.22 An ANOVA with a false discovery rate (FDR) correction resulted in 10.**6**  List of DEG (FDR < 0.15 and raw P < 0.10) with 2-fold or greater downregulation on day 110 vs. 100. The Entrez Gene ID for each gene can be found in Additional File 1ARL6IP6OGFOD3KLKB1NDRG1TBC1D13TDP2ELK3UGP2

Paper: PMC3728096
